Gene lists read by software from the paper's tables and supplementary files (Rummagene). Names were converted to human gene symbols, whatever the organism studied; row order is not kept.

Genes (419): AAMP, AATF, ABCE1, ABCF1, ABCF2, ABT1, ADAR, AFG2A, ALYREF, ANG, ANP32B, BCCIP, BMS1, BOP1, BRIX1, BUD23, BYSL, CAPRIN1, CCAR2, CEBPZ, CETN2, CLP1, CNOT6, CSNK1D, CSNK1E, CSNK1G3, CSNK2A1, CSNK2A2, CSNK2B, CSTF3, DARS1, DCAF13, DCP2, DDX1, DDX10, DDX17, DDX18, DDX19A, DDX19B, DDX24, DDX27, DDX31, DDX3X, DDX3Y, DDX47, DDX49, DDX5, DDX51, DDX52, DDX54, DDX55, DDX56, DEK, DHDH, DHX15, DHX37, DHX8, DIMT1, DIS3L2, DKC1, DNAJC21, DNTTIP2, DRG1, DRG2, DROSHA, DUSP12, EBNA1BP2, EIF1, EIF2AK4, EIF2B5, EIF2S2, EIF3B, EIF3H, EIF3I, EIF4A3, EIF4G1, EIF4G2, EIF4G3, EIF5, EIF5A, EIF5B, EIF6, ELAVL1, ELOA, ELP1, ELP2, EMG1, ESF1, EXOSC10, EXOSC2, EXOSC4, EXOSC5, FAU, FBL, FCF1, FTSJ3, GAR1, GCN1, GLE1, GNL1, GNL2, GNL3, GNL3L, GPATCH4, GRWD1, GTPBP4, HDAC1, HDLBP, HEATR1, HUWE1, IMP3, IMP4, IPO5, ISG20L2, IWS1, JAZF1, KDM2B, KRI1, KRR1, LSG1, LSM1, LSM2, LTV1, MAK16, MCM3AP, MDM4, MDN1, METTL1, MPHOSPH10, MRPL9, MRPS10, MRTO4, MT1E, MTREX, MUS81, NAP1L1, NAP1L4, NAT10, NDC1, NEDD4L, NGDN, NHP2, NIFK, NIP7, NLE1, NMD3, NOB1, NOC2L, NOC3L, NOC4L, NOL10, NOL12, NOL6, NOL8, NOLC1, NOM1, NOP10, NOP14, NOP16, NOP53, NOP56, NOP58, NOP9, NPM1, NPM3, NSA2, NUCLEOLIN, NUP107, NUP133, NUP153, NUP155, NUP160, NUP188, NUP205, NUP210, NUP210L, NUP214, NUP35, NUP37, NUP43, NUP50, NUP54, NUP62, NUP85, NUP88, NUP93, NUTF2, NVL, NXF2, NXF3, NXT1, NXT2, PABPC1, PABPC1L, PABPC4, PAK1IP1, PCF11, PDCD11, PES1, PIH1D1, POLR1E, POLR2A, POLR2L, POLR3B, POM121, POP1, POP4, POP5, POP7, PPAN, PPP1CA, PPP1CB, PPP1CC, PPP2CA, PPP2CB, PRMT1, PRMT2, PRMT3, PRMT5, PRMT6, PRMT7, PSMA4, PSMA6, PSPC1, PUM1, PUM2, PUS1, PWP1, PWP2, RACK1, RAE1, RAN, RANBP1, RANBP17, RANBP3, RANBP6, RANGAP1, RBM19, RBM23, RBM28, RBM3, RBM34, RBM4, RCC1, RCL1, REXO4, RICTOR, RIOK1, RIOK3, RNF10, RNPS1, RPF1, RPF2, RPL10, RPL10A, RPL10L, RPL11, RPL12, RPL13, RPL13A, RPL14, RPL15, RPL17, RPL18, RPL18A, RPL19, RPL21, RPL22, RPL22L1, RPL23, RPL23A, RPL24, RPL26, RPL26L1, RPL27, RPL27A, RPL28, RPL29, RPL3, RPL30, RPL31, RPL32, RPL34, RPL35, RPL35A, RPL36, RPL36A, RPL36AL, RPL37, RPL37A, RPL38, RPL39, RPL39L, RPL3L, RPL4, RPL41, RPL5, RPL6, RPL7, RPL7A, RPL7L1, RPL8, RPL9, RPLP0, RPLP1, RPLP2, RPP30, RPS10, RPS11, RPS12, RPS13, RPS14, RPS15, RPS15A, RPS16, RPS17, RPS18, RPS19, RPS2, RPS20, RPS21, RPS23, RPS24, RPS25, RPS26, RPS27, RPS27A, RPS27L, RPS28, RPS29, RPS3, RPS3A, RPS4X, RPS4Y1, RPS4Y2, RPS5, RPS6, RPS6KB1, RPS7, RPS8, RPS9, RPSA, RRN3, RRP1, RRP12, RRP15, RRP1B, RRP8, RRP9, RRS1, RSL1D1, RSL24D1, RTCA, RUFY1, RWDD1, SBDS, SCYL1, SDAD1, SEC13, SEH1L, SENP1, SENP3, SETD3, SETD4, SETD6, SETX, SIRT1, SMARCAL1, SMN1, SMN2, SNU13, SNUPN, SUMO1, SUPT5H, SYNCRIP, TAF9, TBL3, TCOF1, TEX10, TP53, TPR, TRNT1, TSC1, TSLIG3A, TSR1, TSR2, UBA2, UBE2I, UPF2, UPF3A, UTP11, UTP14A, UTP14C, UTP15, UTP18, UTP20, UTP23, UTP25, UTP3, UTP4, UTP6, WDR12, WDR18, WDR3, WDR36, WDR43, WDR46, WDR74, WDR75, WRNIP1, XPO7, XRN1, XRN2, ZC3H15, ZCCHC7, ZFP36, ZFP36L2, ZNF593, ZPR1
Column: pbio.1000522.s009.xls-Sheet1-TARGET_LIST
Caption: target distribution to different protein categories. The list of all targets is given in **Table S1**  List of targets in the systematic analysis of ribosome biogenesis by RNAi. Targets are sorted according to the following categories: ribosomal proteins, NPC components, nuclear transport, ribosome synthesis, and a miscellaneous group. For proteins of the “ribosome synthesis” category, if applicable, a reference linking the homologous yeast protein to ribosome biogenesis is given.(0.10 MB XLS)  Click here for additional data file

Paper: PMC2964341
